Gene lists read by software from the paper's tables and supplementary files (Rummagene). Names were converted to human gene symbols, whatever the organism studied; row order is not kept.

Genes (15): ALDH1A1 CCL2 CD44 ITGB1 ITGB4 MUC1 NANOG PROM1 SELPLG SNAI2 SOX2 TGFB1 TWIST1 ZEB1 ZEB2
Column: mmc1.docx-0-Gene

Paper: PMC10819557
